Paper: PMC9136101
Source: Rummagene, which extracts columns of genes from supplementary tables. Genes are given as human symbols even where the study used another organism, and not in the table's order.

Column: Supplementary_Table_3.csv--name; Supplementary_Table_3.csv--shared_name
Caption: in PPI network, 63 targets were finally reserved for follow-up studies (Figure 2B and **Supplementary Table 3**)  Click here for additional data file
Genes (63): ABCC1, ACE, ACHE, ADORA2B, ADORA3, ADRA2A, ADRA2C, AKR1B1, AKR1C3, ALOX12, ALOX5, ALPL, BACE1, BCL2, BRD3, BRD9, CA1, CA2, CASP1, CASP3, CASP8, CNR1, CTSB, CYP1A2, EPHX1, FAAH, FABP4, FABP5, FGFR1, GPBAR1, GSK3B, HDAC10, HSD11B2, HSP90AA1, HTR2B, KEAP1, LDHA, LGMN, MAP3K14, MAPK1, MAPKAPK2, MDM2, MGLL, NCSTN, PBRM1, PDE4A, PLAU, PPARA, PPARD, PPARG, PREP, PTGES, PTGIR, PTK2, RARA, RBP4, REN, ROS1, RXRA, SCD, SLC22A1, STAT3, THRA

Column: Supplementary_Table_1.csv--Genes
Caption: English names of the screened target proteins were input into Uniprot database for standardization (**Supplementary Table 1**)  Click here for additional data file
Genes (222): ABCC1, ABCC8, ACE, ACHE, ADK, ADORA2B, ADORA3, ADRA1D, ADRA2A, ADRA2B, ADRA2C, ADRB1, ADRB2, ADRB3, AKR1B1, AKR1B10, AKR1C3, ALK, ALOX12, ALOX15, ALOX5, ALPL, APH1A, APH1B, AR, ATM, AVPR1A, BACE1, BCAT2, BCL2, BRAF, BRD2, BRD3, BRD4, BRD9, BRDT, BRPF1, CA1, CA12, CA2, CA9, CALCRL, CARM1, CASP1, CASP3, CASP8, CCKBR, CCR2, CCR3, CCR4, CCR5, CCR9, CDC25A, CDC7, CFTR, CHRM2, CHRM3, CHRM5, CMA1, CNR1, CNR2, CREBBP, CTSB, CTSG, CTSK, CTSS, CYP1A2, CYP26A1, CYP2A6, CYSLTR1, CYSLTR2, DRD2, DRD3, EED, ENPP2, EPHX1, EPHX2, ESR1, ESR2, F10, F11, F13A1, F7, F9, FAAH, FABP1, FABP2, FABP3, FABP4, FABP5, FBP2, FDPS, FFAR1, FFAR2, FGFR1, FLT1, FNTA, FNTB, GLRA1, GPBAR1, GRM2, GRM4, GSK3B, HDAC1, HDAC10, HDAC3, HDAC6, HMGCR, HNF4A, HPGDS, HRH1, HRH2, HSD11B2, HSD17B2, HSP90AA1, HTR2B, IDH1, IMPDH1, IMPDH2, ITGA4, ITGAV, ITGB3, ITK, KDM2A, KDM4A, KDM4C, KDM5A, KDM5C, KEAP1, KLKB1, KMO, LCK, LDHA, LGMN, LTB4R, MAOA, MAP2, MAP3K14, MAPK1, MAPK14, MAPKAPK2, MC3R, MC4R, MC5R, MCL1, MDM2, MET, METAP2, MGLL, MME, NAMPT, NCSTN, NOX4, NPY1R, NPY2R, NR0B2, NR1H2, NR1H3, NR1H4, NR3C1, NR3C2, OPRM1, PBRM1, PDE4A, PDE7A, PGR, PIK3CA, PIM2, PIN1, PLA2G4A, PLAU, PLK1, PLK4, POLB, PPARA, PPARD, PPARG, PREP, PRKAA2, PRKAB1, PRKAG1, PSEN1, PSEN2, PSENEN, PTGDR, PTGES, PTGIR, PTK2, PTPN1, PTPN11, RARA, RARB, RARG, RBP4, REN, RORA, RORB, ROS1, RXRA, RXRB, RXRG, SCD, SCN10A, SLC10A2, SLC22A1, SLC22A12, SLC5A2, SLC6A3, SPHK2, STAT3, TBXA2R, TBXAS1, TERT, THRA, TLR7, TMIGD3, TMPRSS6, TPH1, TRPM8, TSPO, VDR, WDR5

Column: fmed-09-897392.nxml--Unnamed_1
Caption: targets, three were directly related to the HO phenotype and 60 were indirectly related (**Table 4**)  Top 20 targets directly or indirectly associated with the HO phenotypeACESTAT3PTGIRMAPK1THRAADORA2BCASP8BCL2MDM2FGFR1ROS1PDE4ACA2KEAP1PPARGCNR1HTR2BPTK2ADRA2ACASP3
Genes (20): ACE, ADORA2B, ADRA2A, BCL2, CA2, CASP3, CASP8, CNR1, FGFR1, HTR2B, KEAP1, MAPK1, MDM2, PDE4A, PPARG, PTGIR, PTK2, ROS1, STAT3, THRA
